Source: Rummagene, which extracts columns of genes from supplementary tables. Genes are given as human symbols even where the study used another organism, and not in the table's order.

Genes (15): COL11A1, COL10A1, COL16A1, COL5A2, COL1A1, COL1A2, COL13A1, COL9A1, COL5A1, ACAN, COL14A1, COL15A1, COL27A1, COL2A1, ELN
Column: 13075_2020_2289_MOESM1_ESM.docx-1-Gene
Caption: Primers and probes for human glyceraldehyde-3-phosphate dehydrogenase (GAPDH), cyclooxygenase-2 (COX-2), MAP kinase phosphatase **1**  Additional file 1: Table S1. Primers and probes used for quantitative RT-PCR. Table S3. Expression of cartilage constituents in dexamethasone-treated OA chondrocytes (D) relative to controls (Co). Table S4. Selected genes linked to inflammation, oxidative stress, catabolism and extracellular matrix production in dexamethasone-treated OA chondrocytes (D) relative to controls (Co) as determined by NGS and confirmed with RT-PCR. Table S5. Expression of genes belonging to the major pathways of carbohydrate and lipid metabolism in dexamethasone-treated OA chondrocytes (D) relative to controls (Co) [35]. Table S6. Effects of dexamethasone on genes linked to OA in previous GWAS studies [21–23]. Table S7. Effects of dexamethasone on genes previously linked to OA in the GWEA study by Ramos et al. [9]. Table S8. Effects of dexamethasone on genes previously linked to OA cartilage in the GWEA study by Almeida et al. [10]. Figure S1. Effects of dexamethasone on the production of catabolic and proinflammatory factors in OA chondrocytes. OA chondrocytes / chondrocytes isolated from OA patients were cultured for 24 h with or without dexamethasone (1 μM). MMP-1 (A), MMP-13 (B) and CCL2 (C) levels in the culture media were determined with ELISA. MMP-1 (D), MMP-13 (E) and CCL2 (F) mRNA expression was studied with quantitative RT-PCR and normalized against GAPDH. The results were compared against control, which was set as 100 %. The results are expressed as mean + SEM, n = 9. *: p < 0.05, **: p < 0.01 and ***: p < 0.001, compared to the untreated control

Genes (16): CCL2, MMP16, FOXO3, COL9A1, PTGS2, DUSP4, GDF5, NGF, MMP13, MMP1, KLF9, TNFSF15, DUSP1, COL11A1, ACAN, COL2A1
Column: 13075_2020_2289_MOESM1_ESM.docx-2-Gene

Genes (65): LIPH, PGAM1, HK1, ACAD8, ACADS, PFKM, CS, ACADSB, DLST, DAGLB, MGLL, PKM, HK2, HADH, ACAD11, ALDOC, SDHA, DAGLA, LIPA, ACO1, ENO1, ACAD10, IDH1, ACAD9, IDH3G, PGK2, MDH2, IDH3B, TPI1, SDHD, ACO2, PGAM5, GPI, IDH3A, IDH2, FH, PKLR, PGK1, LIPC, ENO3, MDH1, LIPJ, EHHADH, PFKP, GAPDH, LIPG, ACADM, SUCLA2, SUCLG2, HADHB, PGAM4, ACADL, SDHB, PGAM2, LIPE, LIPF, DLD, LIPI, ALDOA, OGDH, ACADVL, HK3, PFKL, SDHC, SUCLG1
Column: 13075_2020_2289_MOESM1_ESM.docx-3-Glycolysis

Genes (51): VDR, HIF1A, PTGS2, GPR22, ADAM12, IL6, FTO, LHCGR, DOT1L, HBP1, DUS4L, IL16, SENP6, GLT8D1, PAPPA, IL17A, LRCH1, AOPEP, IL1RN, NCOA3, FILIP1L, TP63, CHST11, BCAP29, ASPN, VEGFC, BTNL2, MICAL3, ESR2, COL11A1, VEGFA, IGFBP3, COL9A3, INSR, ESR1, TGFB1, GNL3, PTHLH, SUPT3H, MCF2L, KLHL42, COG5, BAG6, MMP8, GDF5, DIO2, CDC5L, ASTN2, HLA-DQB1, SMAD3, ADAMTS14
Column: 13075_2020_2289_MOESM1_ESM.docx-4-Gene

Genes (19): TNFAIP6, SERPINE1, CXCL14, PTGES, NGF, P3H2, COL9A1, CHRDL2, CRISPLD1, FRZB, CRLF1, PAPPA, HBA2, SPP1, HBB, RARRES2, CD55, TNFRSF11B, FN1
Column: 13075_2020_2289_MOESM1_ESM.docx-5-Gene

Genes (74): KLRD1, IL11, PIMREG, RFLNA, FMO2, HS6ST3, DSG3, AOC3, SHC4, CYFIP2, GRIA2, PTGER3, SAA1, SHISA3, APOD, PIEZO2, PDZRN4, ALDH1L1, TSPAN2, CNTFR, DAW1, CYP4F22, UROC1, COL9A1, DNAJC22, LIF, IGFBP1, PRLR, ANK3, INHBA, SHISA9, ZNF474, SLC7A2, GALNT13, TGFBI, ATP6V0A4, SPTSSB, DACT1, CRISPLD1, BIRC5, COXFA4L3, BTBD16, CLVS2, LRRTM2, GREM1, ACADL, TRIM36, ZNF385C, IGFBP3, DSC3, NOG, ERICH3, RIPK4, AFAP1L1, TRABD2B, SLC26A4, CCN5, MYBL2, TMT1A, RSPO3, DNER, RNF150, SKA1, FSTL3, KIT, BMPER, NGF, CLIC3, DUSP4, WNT16, SLC14A2, AOC2, S100A3, STC2
Column: 13075_2020_2289_MOESM1_ESM.docx-6-Gene

Paper: PMC7670667
